Paper: PMC12532041 (part 3 of 7)
Source: Rummagene, which extracts columns of genes from supplementary tables. Genes are given as human symbols even where the study used another organism, and not in the table's order.

Column: NIHMS2113445-supplement-8.xlsx-Table_S11_Cross_Species-Unnamed_17
Genes (1980): TRIB1, ALAD, VIM, C11orf96, MAML3, LCN12, TK1, DUSP4, TPBG, CBLN3, CLEC11A, ADGRE1, UACA, RPS27L, GIPC2, REV3L, CENPF, MSH5, ABI3, MDN1, COX6B2, NXPE2, TM6SF1, VCAN, HK2, ATIC, MLLT3, CDC20, MXD1, KIFC1, RAP1GAP2, SMIM5, ATF7IP2, HAT1, TEX15, RORC, PAQR9, EXOSC8, PAX5, ATP7B, CAMK4, CERS6, GART, FIGNL1, TACSTD2, NOTCH1, CALM1, ANGPT1, SLC4A8, PHLDA2, CCNF, LIG1, DTX4, CCL4, TCF19, IGF2R, REEP2, ITGAX, FPR1, SASS6, EYA4, LSM12, GSTM3, AGPAT5, RAPSN, PLEK, IKZF3, CDCA3, HNF4A, NSD2, PPBP, ADAP2, TMEM109, SIRT5, LAPTM4B, DOCK1, LTBP1, TREM1, ASPRV1, TF, MELK, ANP32E, CHAF1B, KCNRG, RNASEH2C, NMRAL1, CDH1, KHK, NRIP1, TGFBI, SPINT1, PROM2, ACHE, PLCB1, CRIP1, ARHGAP24, MAP4K1, UPP1, OPTN, S100A11, PIM1, SHISA8, GLRX, AURKB, DAAM1, SRSF3, MTUS1, CCR9, ATP5IF1, OAS2, MXD3, CD300C, ACBD7, CD160, C14orf39, TINAGL1, INCENP, SERPINH1, THBD, DOK2, KCNC1, MGAT5, NR3C2, PVR, ARFGEF3, ITGA9, CIT, ECM1, TSPAN33, ADAM23, GFI1B, PTPRC, HCK, CIB2, E2F7, HYKK, BRIP1, RASL11A, NSMCE1, MPP7, IER5L, TIPARP, RHOJ, WDR62, NICOL1, GSPT1, RASD1, MYO1F, ZFP36L1, CTSH, SMC4, CXCR3, TIMP3, NUPR1, CHMP4C, CARD11, GRIA2, GPR183, CLEC12A, ATP1B1, EGFL7, CENPM, GPRIN3, SIK3, CD226, G0S2, CLCN4, BAMBI, PPP2R2B, DUSP2, SLFN13, HSPA4, DIAPH2, FGR, LOXL2, PSMB10, DDX4, TUBA8, FZR1, SHCBP1, PTPRK, DISC1, PHLDA3, BRCA1, MEDAG, GYPE, SLC40A1, SLC22A4, LRRCC1, MCM10, PRELID3B, TSPAN17, VAMP5, PLD4, HOXA7, CCDC89, KLHL23, USP51, TREML1, TIPIN, SDHB, TMEM107, BLNK, TTN, AEN, PPA1, MND1, SGMS2, HDAC9, VSIR, EXO1, FZD8, CD14, GPLD1, CTSS, SEMA3D, NDUFAF2, PAQR5, NDC80, PDIA6, RHD, TESC, CPOX, UBE2C, EMCN, MYL10, DSG2, ATP5F1B, CHCHD4, PSMD1, LARP1B, ART4, NSG1, UNG, DHRS3, RUNX2, FBXO5, CKM, GAPDH, ZSWIM6, CD96, LGR4, BIRC3, WDFY2, SPC24, TTK, TBXA2R, PRTN3, DDIT4L, PRKAR2B, LILRB4, ABCB1, IGFBP4, CCSER1, BCL2L11, IDH2, SHMT1, TNFRSF13C, P2RY13, HMGB2, PRKAR2A, KDM6B, GPAT3, MINPP1, MCM5, FILIP1L, RMI2, ZFP36L2, MCM7, MRPL42, MS4A6A, MYLK3, ALAS1, PROCR, JAZF1, TIMELESS, IRF8, SOCS3, BCL2A1, GATA1, TMEM14C, MARCKS, RBM38, UNC119, AKT3, SFXN1, DTYMK, REC114, SIDT1, PTGES3, PTPRN, LIMA1, RAMP2, KIAA0040, ALDH1A1, MCEMP1, ST8SIA4, MDFIC, FTH1, BTNL9, MYBL1, RIPOR2, MMS22L, RBPMS2, KLF3, NOP10, ZNF503, SLC17A8, MTHFR, IGSF6, HBEGF, MYBL2, RGCC, HNRNPA2B1, HSP90AB1, CLIP3, LCP1, SLC43A3, ZNF605, MTA3, MN1, TFRC, POSTN, GBP5, GRB10, CCL23, AIF1, ATP1A3, DZIP1, ABCA1, UROD, MPO, SYNM, CDK5RAP2, KLF5, NEIL3, TOPBP1, KIF14, HIRIP3, U2AF1, MAFB, UBA2, CHST15, TUBA4A, ANKRD44, KLRC1, USP1, CAST, ST3GAL6, FGF22, BORA, TXN, OSGEP, ID3, INSM1, CHCHD2, RPS2, COX5A, TMC1, DNAJA4, MST1R, RHOBTB3, IL2RB, SERPINB8, PARP8, MEIOB, UGCG, TIPE1, NDRG2, ESAM, TTC13, KLF8, PRR11, SLC8A1, LRRC59, TUBB2A, C8orf76, ZRSR2, MEF2A, POLA1, SNRPD1, CDK4, SAMHD1, CAD, PTN, KIF4A, CD93, MPIG6B, PDK4, SPON2, HPF1, ANXA3, UCHL1, MS4A3, PKDCC, MMP27, CHLSN, CCL3, NUDCD2, BLVRB, ACP5, SMOX, IFI44, HINT1, COX8A, DCTPP1, SKIL, RGS18, FECH, PTGS1, GDA, RECK, NPTXR, EYA1, GADD45B, CD44, ARHGAP11A, SERPINB10, ZNF703, GATM, WDR76, HOXA10, SLC25A39, ORC6, OXCT1, PITPNC1, BGN, RANBP1, TMEM158, DHX40, MYO1D, SPRY1, ATP1B3, DDAH1, GRAP2, STXBP6, CXCL11, CYC1, DUSP1, TCN2, ADD2, KNTC1, RBM44, UNC93B1, SPC25, MACC1, CDCA2, SDC1, GZMA, KRTCAP3, SATB2, CTSE, GP5, CD48, DEPDC1, ZEB2, CIP2A, NCALD, NDE1, STUM, MS4A1, CD74, FAM43A, FRRS1, ATAD3A, NFIL3, STX3, NKG7, TFDP1, PHLDA1, YWHAH, RRM2, EXPH5, RBBP4, TECPR1, AXIN2, AFP, PHGDH, PAWR, N4BP3, DIAPH3, NELFE, FAM209A, FTSJ3, KDM4D, HSPH1, RAD21, CDCA4, SOX4, ETFB, CD84, MYOM1, KLF7, ITM2C, PTPRR, DIRAS2, FKBP11, LPAR6, UCHL5, SDSL, LXN, RTN4RL1, ANXA5, NMNAT3, BAZ1B, CHAF1A, NSUN2, CENPN, FZD2, CSRP3, VRK1, WDR4, CCDC40, ADGRG2, KIF18B, ALCAM, HCAR2, MTUS2, TAGLN, EME1, TRIM62, CDC25A, CDKN1A, FABP5, MGST1, CEP162, PRLR, MME, ENDOD1, TMEM238, RFC4, ETV6, ATP1B2, NCF2, BHLHE40, MFSD2B, KLF2, TENT5C, FH, IL18RAP, TIPE2, STMN1, ADA, LGALS3, RANGAP1, HMMR, PCDH7, IL6R, RIF1, MGST3, SNRPB, SLC2A1, FXN, SNRPA1, ID2, ANKRD6, TACC3, DCK, MYEF2, RNF213, GSN, RASSF9, TUBB4B, ZBTB16, CEP89, CENPI, CDC7, CYTH4, SLC31A1, CALR, NECAB1, SAE1, REEP4, FAM110A, CHGA, CDC42BPG, MRC1, ENDOG, CDC14A, CD3G, CKAP2L, CEP57, STK17B, RFC3, RSAD2, SLC27A2, MOGS, NEDD9, CCDC171, ZDBF2, ACY3, SLC4A1, ISL1, SLPI, ERICH6, TMEM51, BCL6, ENO1, SOX6, TRIM6, SYCE1, MCM6, SLC22A15, TRPC6, UFSP1, CENPV, NPC1, S1PR5, NCF1, ITGB7, TUBA1B, LZTFL1, KIF18A, DYNLL1, PID1, MELTF, NFKBID, APPL1, PIDD1, AREG, FLI1, NT5DC2, PLCL1, WFDC2, SLBP, HES5, EIF1AD, TSC22D3, POU2F2, SLF1, DSCC1, POLR2J3, GLRX5, MBOAT2, MNS1, AHNAK, CCDC141, PRIM2, RHOB, TMEM229B, ZIK1, EVI2A, IFIT3, SPICE1, LTF, OR2W1, RGS1, SSRP1, CD3D, CKAP5, TMEM121, SGK1, PCDH9, HES6, ASPM, CST7, LSM6, RBMXL1, ISG15, SMC6, PARP14, SYN3, NUP107, CDC25C, NRGN, TBC1D9, STXBP5, ARRDC3, TRIM7, CRACR2B, GLIPR1L1, BZW2, XCL2, PAPSS2, SV2A, TRIP13, NAALADL2, DPH6, TSC22D1, SLC25A48, ACER2, PRF1, HK3, FFAR2, DHRS4, AFF3, CEP128, CECR2, FBL, TNFSF8, ALDH18A1, SPI1, COTL1, E2F8, RFX8, PRDX2, SIGLEC8, YBX3, SMC3, CD28, IL17RA, HS3ST1, APOE, CLEC7A, GAR1, CLDN5, CYCS, CENPP, BEX4, COL16A1, ODC1, WDHD1, SOCS2, TMSB4Y, KCNG1, SLCO5A1, MPZL3, KRT18, NUDT5, SAPCD2, TEX14, FNDC4, C12orf56, CHRNE, PIMREG, ACTN2, ZYX, PLA2G12A, PGK1, CCDC152, FLRT3, IL1B, AQP3, KIF20A, S100A6, AIMP2, NLRP3, TST, CD79A, ERI1, CD69, PNO1, C5AR1, GRN, TERF1, FDPS, TSPOAP1, ARL6IP1, NET1, FAM117A, MTHFD1, ITGA4, SENP1, TM4SF1, AP3S1, RAD54B, NPAS3, RNF157, TRAF1, NABP1, ATP8B4, KIF22, MYH10, DNPH1, DHRS13, GNL3, PDLIM4, PIM2, HSP90B1, GATA3, RFC2, LMO4, LMO1, PA2G4, MILR1, C17orf67, MEGF9, EIF4A1, ARG2, IER3, TRPC1, CLEC4A, NAP1L3, PCDH17, LAIR1, C1QBP, KDELR2, KDM8, KANK2, EPB41L3, MDK, IL12RB2, GTSE1, CAMK2N1, S1PR1, ATF5, RNASE2, PPP1CA, CSF2RB, NKAPL, IL10, CD83, BRCA2, EMP2, JUND, RPA3, RAD51AP1, CDKN2C, KCTD12, CLEC1A, TUBA1A, TRAT1, NUDC, TIFAB, FMC1, GP1BA, TERB1, TNIP3, ZCWPW1, SAPCD1, NEXN, FOS, A4GALT, CNTLN, CDK2AP1, CD9, OTULINL, HLX, EVI2B, COX6A2, BCL2, LTA4H, ZDHHC14, RNF168, IER2, PPP1R9A, GIMAP7, SNCA, RAB31, CXCR4, TCP1, PGLS, CFP, FEN1, TNFSF13B, OAS3, STYK1, ETV1, GPAA1, FRMD4B, SYNE1, NME1, POLA2, CA2, RCC1, RBP7, PMAIP1, DPYSL3, CHIA, GPATCH4, DNAJB1, MSMO1, LRRC63, TCP11L1, QDPR, ABCB10, TSPO2, TNFRSF1B, PDIA3, LSM2, RAD51, METTL1, NASP, SERPINE2, CD180, UBE2E2, RYR3, TPM2, DRC7, DPP4, PLPP3, TLN2, AQP1, HSPA9, TTF2, PDGFA, RPL8, UBA7, SELENBP1, UTP14A, C1QA, HSPA4L, IRF7, FAM107B, IGFBP7, SSR4, SPP1, POLE, PTP4A3, APOC1, YBX1, PLS3, CENPU, SLC29A1, ANGPTL6, SPATS2L, KCNG2, AR, PECAM1, LYN, PGP, OSBP2, IFI30, HES1, DAP, RND1, DERL3, MLF1, SELPLG, GOT2, COL19A1, FKBP4, EGR1, GMPR, STC1, TNF, RPA1, CCT3, NCAPD2, SERPINB1, CDK19, CDKN3, BMF, ADK, SGO1, DGKE, PTGS2, CHDH, TIMM50, SCIN, BEX1, FMN1, CCDC34, EEF1A1, RGS7BP, ORC1, EBF1, SAMD14, IDI1, TMTC1, KMO, CLU, DAPP1, MCPH1, HDGFL2, CCNE2, CYP26B1, RACGAP1, IDH3A, ZNF367, F2R, FAM241A, MID1, GPR174, SPINK2, KLRB1, GFRA4, RNF43, SGO2, SUZ12, LRMDA, QPCT, KNSTRN, ZNF541, FOSL2, TOMM40, CCDC18, SLAMF7, STIP1, SLAMF1, HNRNPA3, LMNA, TMEM88, PADI4, SYTL2, HNRNPF, MRPL12, CIITA, RUNX3, VEGFA, ANXA1, PDGFRB, ZG16, TNFSF10, PRC1, PUS7, NEB, SLC9A9, IL1R1, DPY30, EOMES, PLXNC1, HOXB6, NCAPG, CD7, CTSG, CORO2A, NAP1L1, IGF1, GEM, GFI1, DACH2, NDUFAF4, SLC25A37, GCLM, GNG12, RAD51B, SERPINB2, IL1RAP, NAV3, NSL1, RBBP7, CD4, MCRIP2, CLMN, FAM171B, OSM, GDF15, STAT1, APOLD1, PTMS, BAZ1A, CCDC181, PDE5A, PPP1R15A, IFIT1B, ITGB3, NT5E, ECT2, TSPAN5, FYB1, MAPK11, HMBS, MECOM, BAG2, GOLM1, PPT2, EIF3B, SHMT2, IL4I1, GABRD, MT1G, CCR1, SLC24A3, SLC16A6, AXL, COL18A1, TGM2, KIF15, MATCAP2, PDE4D, LDLRAD4, RPN1, CRISPLD2, CENPA, C1QB, NUSAP1, ESCO2, NUP85, SYNE2, SH2D5, HELLS, PRKCH, MAP1B, TRIM47, SLFN12, SLAMF6, GAPT, FJX1, RAMP1, TRIM59, B4GALNT1, CDCA8, REXO2, TOX3, CKAP4, EIF5AL1, KLHL13, FHDC1, RAP1B, PYCARD, ATM, CDK5RAP1, LBH, MNDA, SPAG5, GPR137C, CA3, MCTP1, CDCA7, SEMA4G, EHD3, GAL, IMMP2L, MAFF, FMR1NB, PRDX4, IQCB1, RBBP8, DOCK10, ARHGAP29, BOK, HPR, FOSB, TMSB10, PDZD4, ARL5B, PPP1CC, TJP1, GEN1, CDT1, CCDC68, ESPL1, MRPL36, LGALS2, ATP5ME, DNAJB11, GZMK, STXBP4, JUNB, BTLA, PKM, SMTNL1, ENTPD2, GDF11, FGL2, GMNN, ERP29, DQX1, LGALS1, S100A8, EIF5B, LAT2, SFMBT1, PKHD1L1, TTLL7, RUNX1T1, GP9, CD86, TGFBR3, WRN, KEL, FCER1A, CEBPB, FYN, TCOF1, SH3PXD2A, ZNF462, POLD1, HAUS8, FNBP1, PRDX1, RASGEF1A, SAT1, ZMYND19, TOP2A, GNB4, DNMT1, PAK6, JUN, DNTT, DUSP5, PPAT, GPS1, CLIP4, SMC2, CRHBP, CACYBP, ARAP2, SLC11A1, ADGRG3, FAM178B, APEX1, CHTF18, CRYAB, HBA2, BTBD9, BICD1, TROAP, ITGAM, COL14A1, CLEC4D, MAP7D2, RASGRP2, RAD18, TPI1, OSER1, SKA1, FBXL13, CSF1, ZBP1, IER5, NCAPD3, NEK2, PPIL1, SLC3A2, UQCRQ, NEURL1B, GDF3, EPS8L2, RRP8, METRN, PPID, POLR2F, ITFG1, PKLR, LPL, ZMYND10, CDK1, CCDC24, CPA3, TCF7L2, NFIA, THBS1, SPIB, MAP1A, CCR5, F13A1, SPHK2, EGR4, KIF2C, ITGB3BP, E2F3, UBE2S, MS4A14, HMGN5, EPCAM, PTGDS, CUTA, CALN1, COXFA4L3, RUVBL2, CCT8, NCAPH, CDC42EP5, CARHSP1, AKAP12, ST8SIA1, KLF4, ARMCX2, CAV2, PHB2, BARD1, CHKA, MRPL18, SNRPF, MMP17, HOXB2, MMRN1, SMAD7, P2RY14, SCIMP, PTGER2, CLDN15, ERMAP, BFSP2, SPTA1, RHAG, CCR7, MAML2, OAT, TXNIP, AGFG2, AGL, MATN2, NPM3, EXOSC5, CLEC4E, CD2, CCDC136, MIMS2, NIPAL2, CEP290, VWF, NUBP1, RPL14, POC1A, RNASEH2B, C1GALT1, CSRP1, RAB44, DCSTAMP, PACSIN1, HMOX1, VLDLR, SLC25A21, SUPT16H, CEP55, COLQ, DNAH8, REM2, KLF6, ARMC7, IL18R1, GSTO2, PFDN6, BST2, PLAUR, RAB27B, TNFAIP3, PDE4B, ELANE, BTG1, WNT5B, FCER2, FOXM1, TRIM10, HCN1, MCM3, ZHX3, HSPA5, BLK, GYPC, RFC1, LY86, CYBB, HSP90AA1, SPHK1, TESPA1, HSPA1A, ACOX2, BANF1, LSM3, EVL, HIP1, PRMT1, ACSBG1, MARCKSL1, SERBP1, NOLC1, SNU13, BHLHA15, FAM111A, BUB3, TEX30, MS4A7, HCST, ARHGEF10L, NCEH1, NDN, CAVIN2, LMNB1, PCNT, EIF1AX, SSTR2, LDLR, IRGM, ALAS2, RPA2, ADGRL2, CEBPD, SSR2, ZBTB20, EZH2, ARHGEF39, GBP4, SELENOH, CTR9, DYNLL2, SEL1L3, TCF7, TENT5A, GPR171, ANAPC5, LEPR, PSRC1, BUB1, CD247, NLRP12, CDV3, PIF1, MSRB1, TUBB, RALY, SKA2, FCRLA, CLTC, MYC, HSPA8, EMB, ANP32B, JPT1, LAMA4, NRM, CCR2, CNN3, FSCN1, CTNNAL1, NDUFAB1, PHLDB2, C1orf162, CELF5, SLC14A1, PLXDC2, PSMB8, TAF9, ERCC6L, RAG1, SLC15A2, F8, ICAM1, CISD1, HOMER2, BIRC5, SLC7A11, ADGRL1, CUBN, PTPN13, P2RY1, SIGLEC1, HJURP, MUC13, SRSF2, RFC5, ASF1B, CENPW, CENPL, SLC4A4, KCNAB3, HSPB2, MALT1, TMEM176B, SPATA24, UHRF1, PSMA8, NOP58, SLC25A5, CAPG, NEURL3, DBN1, PLBD1, RTP4, SLCO3A1, PSAP, SATB1, BCAP29, GIMAP4, GAS7, KIF21A, RGS2, CD22, COXFA4, ORC2, NBEA, JCHAIN, STIL, AAAS, FHL2, PLK1, GAS2L3, NRF1, SYNGR1, CACNB2, ZFP36, MYBBP1A, CHEK1, ISYNA1, TYROBP, HEMGN, RPL28, SYCE2, NUCLEOLIN, ARL4C, HMGA2, SMYD3, CD244, MAPKAPK2, NAA50, CDK6, MAF, PLS1, KIF23, C12orf75, IL1RN, PKIB, RETN, CBX3, CAVIN3, ACKR1, BIN1, SERPINE1, ZWILCH, ADGRE5, CLEC5A, CHRM3, MAD2L1, UMPS, DNM3, FHIT, ARLN, RAD50, CDKN2D, ARPP21, EMILIN2, CAMK1D, TOX, HIGD1A, SMIM24, POLE3, UQCR10, PLIN2, FAM13A, KIAA0753, NUF2, DLGAP5, PLK2, TRIB2, CENPK, LIN9, KIF11, EMP1, CD34, COX5B, SLFN5, LY6K, HACD4, RRM1, CD3E, OVGP1, SCN3A, HSPE1, MASTL, PIGQ, CD5, TNFSF11, SLC45A3, ANK1, PSMC3IP, SLC2A13, CFD, RFESD, GNG11, SHISA9, CD163, LSP1, SULF2, LCK, KLF1, CCNE1, SAG, SFRP1, UBAC1, PRKCB, PGR, SELENOP, KLF9, SLC16A11, CENPQ, ARL11, CASS4, LYAR, KLRD1, CCND1, SMIM1, NFKBIZ, DYNC1I1, PDZK1IP1, MRTO4, RBM47, SLC36A4, GFRA1, LRR1, SH2D4A, NRP1, POLE2, DEPP1, NANS, SRM, IPCEF1, SELP, HSBP1L1, CD53, NFYB, C4orf46, GOLGA4, CDCA5, PDE10A, ACTB, FSTL1, C18orf54, FCRL1, TMEM108, CITED2, MCM2, CENPH, OLFM1, SNRPD2, GPSM2, SMARCC1, NR4A2, HEXIM1, SNAI1, CDC25B, XRCC6, NR4A1, GSR, PREX2, CDKN1C, DNAJC9, ALOX5, RCAN3, CSF3R, CSGALNACT1, HASPIN, MEF2C, VPREB1, HORMAD2, MAGT1, PAICS, CLSPN, PSAT1, GINS2, ITGB2, ERP27, MANF, KNL1, CCNA2, EZR, MTFR2, SIVA1, JAM2, BTBD8, GATA2, CSF1R, HSPA14, MYBPC3, SELL, PADI2, AURKA, CDKAL1, SIPA1L1, PDAP1, MAP3K8, NFKBIA, MAMSTR, PLAC8, LTB, FAXDC2, PBX1, S100A1, BCL11B, ZC3H6, MATN4, IQGAP3, CHCHD10, ZNF575, HOXA9, SACK1D, RNF182, CDC6, TYMS, ZNF385A, BLM, MRPL33, MIS18BP1, MPL, LRTM3, NOP56, FBP1, NUP37, HAUS4, SUV39H1, ANKRD33B, UTRN, ZFPM1, DKC1, MATN1, GRIA3, HCN2, IL7R, TICRR, WNT10B, HLF, WDR54, TMEM273, CELF2, SDC4, HNRNPAB, NECAP2, SLC12A6, LIF, RAD54L, PRSS57, ELMO1, UBE2M, CBLL1, ICAM4, CD8A, KCNE5, RGS10, HOOK1, UQCC2, ZNF202, BTG2, RBP1, DTL, NCAM1, FAM161A, HOXA1, ACSM3, KCNH2, NPDC1, SNED1, DBI, BASP1, PODXL2, ARL5C, RASGRP3, CYFIP2, DMXL2, CD52, PPIC, MMP16, TENM4, CKS1B, NAV1, SERPINF1, RRP1B, HMGB3, KPNA2, ACTG1, BNC2, CA1, CDC45, USP2, POLD2, DONSON, RCVRN, ASS1, DHFR, SELENOM, PCNA, ANLN, CCNB2, CGAS, YDJC, ECM2, RNF227, SLC26A2, KCNQ5, RNASE6, G2E3, PIK3IP1, PAN3, SDF2L1, CLEC10A, KDR, ATAD5, MSI2, CKAP2, SEMA4A, ATF3, NEGR1, ATP5MC3, IL12A, AUTS2, TSPAN18, SKAP1, KIAA1328, ASNS, IL4R, NHP2, HDGF, SIGLEC6, TMEM97, DSE, PRR5, NOC3L, SPDL1, RAG2, BEX3, HAUS5, FXYD2, AOAH, CITED4, ADAMTS1, ID1, DENND4A, AUNIP, CCDC62, AP1S2, TRAIP, P4HB, EPDR1, TNFAIP2, MGST2, NOS1AP, NCAPG2, GTF3A, CX3CR1, TFF2, S100A4, LYST, LSM8, VIPR1, CELF4, ZNF23, KIF26A, MCM4, SNX22, LPAR1, TUBA1C, RBM3, FZD7, IMPA2, PSIP1, CKS2, RNASEH2A, METAP2, DUT, RFLNB, PRKDC, MTMR11, SLC22A3, KBTBD12, BACH2, FLT3, PLEKHA7, GALK1, THRB, MKI67, PKMYT1, NEK8, RTKN2, VCAM1, ANKLE1, CCRL2, NOG, WDR18, DMKN, CASP8AP2, DEK, UBE2T, CCT6A, NXT1, IL1R2, ANGPTL4, MS4A2, EPB42, SETSIP, TULP3, CMYA5, KIF20B, FNDC3B, EGR3, DYRK4, NEFH, CEBPE, TFPI, S100A10, BMP2, GINS3, HAUS1, EPOR, TUBG1, HPRT1, OASL, SLC43A1, PLOD2, ITGAL, PGAM1, AK2, ANGPT2, E2F2, CRELD2, TGFB1, GUCY1B1, TPX2, NUCKS1, ENHO, CCL17, GBP6, SNRPD3, FCMR, GLIPR1, IRF1, RASAL1, SPARC, MYL4, SCN2A, MIF, CTSB, LGMN, HMGCS1, TKT, A1CF, GINS1, CTLA4, E2F1, HOPX, IPO5, ARHGAP15, SLC18A1, APBA2, FUT7, WDR49, CENPE, SEZ6L, EPOP, B3GALT1, GADD45G, GNAI1, PRKCE, PCLAF, P3H3, SLC7A7, DUSP6, ENKD1, CXCL16, DAB2, MTHFD2, CYP51A1, PSMG2, DACH1, EIF3A, TMEM237, TEDC1, CMPK2, SLC18A2, TMEM119, XPC, SLC2A5, SRGN, ALOX5AP, IFRD2, THEMIS, OGFOD3, DDX21, FANCA, IL10RA, RAB7B, PPM1G, KIAA1217, FCN1, DNAH12, PBK, GPR161, PDCD4, LIM2, GPX8, SPTB, ADRB2, CD36, MAGOH, MZB1, HNRNPD, PLK4, CBX5, ITGA2B, BANK1, PARP1, ME2, RPS8, DNA2, P2RY12, PCDHB4, CD37, TXK, RPS20, HYOU1, DBF4, ERBB3, TPM4, HDC, PRIM1, CXCL10, CCNB1, CORO1A, RRS1, CAVIN1

Column: NIHMS2113445-supplement-8.xlsx-Table_S11_Cross_Species-Unnamed_33
Genes (1489): PKLR, ETS1, BIRC5, DDI2, DNAJA4, NFIA, KNL1, DDX28, BEND7, CD83, RNASE2, CD48, CBS, SH3GL3, VNN1, PANK1, LILRB1, DUSP1, FAM107B, GSTO2, ZC2HC1C, CTSG, CA2, TROAP, ENPP1, CXCR3, EGFL8, XYLB, FGF11, RRBP1, PEX11G, IL18RAP, PCDH9, ZSCAN29, GNRH1, MNDA, PHLPP1, PKMYT1, NRARP, YJEFN3, DERL3, PLXNC1, PRKAR2B, CEBPD, PTPRO, TNFAIP6, WDR25, ZNF33B, CD22, TYROBP, F2R, HSD11B2, APOL6, MS4A7, ZBTB32, AMMECR1, EPDR1, S100A11, CXCL8, PHYHD1, DNA2, IL3RA, STK39, CCL3, MELK, INSRR, KLHDC9, COL23A1, CD6, C21orf58, HCST, RNPC3, CD160, STAU2, SORL1, KIF18A, TNFRSF13C, PREX2, CRHBP, EVPL, TMEM62, IRF5, KIFC1, RHD, C11orf96, SCN3B, IL32, BLNK, IQGAP3, FXYD4, ELANE, IL1B, TMUB1, DSE, CCL5, KBTBD8, TFDP1, CD52, CCR7, COL18A1, KDSR, BTBD8, CD2, GPAT2, ZNF341, ECE1, LY86, MEF2C, NKAIN2, KLF6, ASB15, MTMR7, CKS1B, SLFN13, MPL, UROD, TRIB1, ABCB4, FBXO7, C17orf67, FCRL5, TGFBR3, RASL11A, GLT8D2, HBB, NLRP10, SLC12A6, NUSAP1, GZMH, DNAJC9, NT5E, ARHGAP11A, DAB1, PDZD8, TMCC2, MAP4K3, STX1A, AURKB, RAG2, RANBP3L, MAN1A1, SNX22, ESR1, STXBP5, METAP2, PCNA, TMCO6, FTH1, FGF13, IFI44L, NR1I3, TBL1XR1, VNN2, ABCC4, GPR155, ROGDI, TFR2, HIPK2, KIF20B, SHISAL2A, SHCBP1, STAC3, TSNAXIP1, RNASE6, CCL23, NEURL4, PRSS57, ULK4, ZNF449, NEGR1, TBX21, CRIP2, NMU, MPPED2, ANKEF1, LANCL3, FAS, VSIR, INHBA, P4HB, KLF1, TCF7, CPOX, AURKA, RRM1, PTMA, DLGAP5, CD74, MYL10, CDKN1A, MAP2K5, LYZ, PLS1, WNT5B, ZMYND8, RAB40B, XRCC2, CRACD, PPP1R3D, TRH, SLC26A8, TTF1, TUBA1B, ZNF385D, CENPU, STKLD1, TCL1A, NLGN3, ITGA2, FSCN1, ITGAX, PRTN3, PRRT3, ACSM3, MKI67, OOSP1, MOK, SLC14A2, CARD6, MICU1, CDKN2C, TMEM267, ENDOD1, TLR10, CALCRL, RETREG1, C8orf76, CLEC12A, PDZK1IP1, TIGD3, ZDHHC14, MDK, TMEM150A, ARHGAP10, CHRM3, NEK2, DHFR, PRR5, CPA3, GDPD1, C11orf65, STPG2, BMAL2, NEDD9, GDF11, PPP1R14A, STRADB, CNIH2, CARMIL3, PHF11, MIS18BP1, EPOR, RAB40C, HACD3, BTG1, EMCN, GATA1, FCER1G, LGALS1, CCR5, PXK, TMEM88, MMS22L, ATP8A2, CDC42EP4, LSP1, PECAM1, SPON2, CCDC141, SOCS3, PIM1, ADD2, CA1, MCM3, VEGFA, OBSCN, SLC40A1, FSD2, LCA5, FGFBP2, CRYBB1, LYPD6B, OIP5, YBX1, TLCD4, LAMB2, CLDN4, BCL2L11, ADAM8, GARIN1A, GPRIN3, PLA2G1B, PFN2, H2AC6, DMTN, MTMR11, FHL2, AGRN, SLC29A1, MROH7, CLEC4A, CENPK, RGS18, HRH2, HNRNPAB, HSF2BP, OAT, ATP1B2, HSBP1L1, EFHC2, FYB2, ZNF287, QPCT, NOD2, ME1, TSPOAP1, QRFP, TUBA8, GIMAP7, SLC2A3, SLC5A3, FBXL13, HEMGN, HTRA3, PBX1, TCEAL5, KEL, COL20A1, MS4A2, ARAP1, REC114, CD69, YBX2, FN3K, PRR11, C5AR1, ORAI2, ADAMTS14, IQSEC3, CCT6B, DEPDC1, FGR, CEP162, ART1, PRAM1, PRR5L, C1orf162, BUB3, CPPED1, LTBP1, NEFH, ZNF77, RAB26, VASH2, CLDN15, GNG7, IKZF3, CCDC152, TXNDC11, PHKA1, AQP3, RIF1, ATP7A, PTGES3L, IRX1, CCL4, ATP5IF1, MYCBPAP, CHCHD10, NANOS1, MANF, CCNF, TNFSF4, TMSB15A, SLPI, PLAUR, TNFAIP2, TSC22D3, NDC80, FNDC11, ARHGEF10L, SYNPO2L, LGALS3BP, ANKRD28, MT1G, TPST1, ADAM2, TMEM14B, CARD16, RNASE3, SPDL1, TP53I11, SERPINB1, MASP2, RAB27B, LRRTM2, KLRB1, SLAMF1, CD8A, CX3CR1, AHNAK, CIP2A, ADGRF3, MAP3K21, ZNF467, FAM171A1, JUN, FCGR3A, CILP2, CD28, ECT2L, MME, CYTH3, MN1, ZFP2, STX2, INVS, HVCN1, BACE2, MZB1, HMBS, CEP55, ZNF93, HSPD1, NCF1, TREM1, CAV2, CTTN, ABCB1, CYSTM1, HMGN2, SRSF12, SLC8A1, H2AZ1, SMIM10, PHF6, ALAD, CD82, SCLT1, FNDC3B, KCNE5, ZNF568, CD244, ST6GALNAC5, GPR55, SPAG8, CCR1, SIMC1, PTMS, YPEL4, HBD, DNAJB13, BMP7, MYPOP, TAF4B, PRKN, CITED4, MGST2, IL22RA2, ZNF202, TEX22, ATAD5, DNAJB5, MAPKBP1, SLC25A37, CCNB1, HSP90AA1, CCDC150, NDC1, GMNN, ZNF532, KNSTRN, NCALD, PLEKHG4B, SERPINB10, FOLH1, STIL, HBA1, JUNB, FABP5, PRKAB1, ITGAM, CD79A, HDAC7, CDH9, SPTA1, RAB39A, ZMAT1, SLC25A21, PARD6B, DPP7, MMP14, SLC10A4, ERCC6L, SDR42E1, RPL3L, RAG1, FOXM1, TSGA10IP, ITPKA, MYOM2, KCNQ5, SETBP1, CD86, GP1BA, RUNDC3B, HMGN5, XAF1, UGT3A2, AMZ1, PTGER2, FAM13A, KIFC3, STAB1, BIK, UGT8, SMPD3, RTKN2, ARSB, KLHL32, PCLO, CSF1, RBBP8, ACOX2, TBX6, AQP9, SLC16A7, HDHD3, PNPO, TMPRSS9, STPG1, PGRMC2, MAL, FCMR, CALN1, DUSP6, ANKLE1, PPP2R3A, NPW, CCDC14, DRC10, CD7, CPM, SLC2A10, FCRL1, VSTM5, CDKL1, ILK, ERI2, CITED2, SPHK1, ASTL, CEMIP2, CDC45, SPTB, ASPM, B4GALNT2, PLCB1, KANK2, SLC22A23, SGK1, TSPAN12, LEPR, TUBGCP6, STBD1, TUBB4B, MAP1A, SPC24, CXCL3, PRRG4, C2, DNTT, CBLL1, CENPE, SLFN5, CLMB, FCN1, PTPRS, GPR173, SKA3, REXO2, CPED1, HSP90B1, IRF7, CCDC9B, HMGB1, LMNA, SLCO2B1, MCM10, BLVRA, TFEC, ATRIP, CACNA1F, TMEM8B, RRM2, RAB44, TNFAIP3, CDC42BPG, SLCO5A1, B3GNT3, CACNA2D4, IL7R, KIF22, FAM209A, CENPP, NAPB, CLEC7A, CCDC18, SMYD3, CCDC138, RHPN1, BUB1, KCNJ5, POU2AF1, IL4I1, SMC2, IFT81, PLK2, NET1, PAWR, CENPV, CD36, RTN4RL1, AGER, IL6R, NPAT, ITSN1, KCNAB3, H1-0, PTGS2, THSD1, CSF3R, XKR6, RFC3, KCNK1, CTSS, ACP5, AP3M2, RNF39, PDE4D, UBASH3A, IRF4, SLC52A3, S100A4, NIBAN3, ASIP, ITGB2, KIF7, SLC29A3, CDC20, HSD17B14, ANXA2, BTG2, GADD45B, THNSL2, CFH, ZNF804A, NECAP2, LRRK2, EOMES, PDIA4, ARHGEF39, OAS3, CATSPERH, DPF3, TRIP10, IRS2, TST, HIP1, MTSS1, PUS3, CD3E, PDE4B, MEFV, CGREF1, ADCY4, ZNF155, SYT3, TP53INP1, UNG, PPM1H, UBXN11, PRKCZ, STX11, NUF2, GZMB, PIGL, GYPE, PABPN1L, LPAR6, IGFBP7, LRRC46, RHOB, FAAH2, OVGP1, PLA2G12A, SH3PXD2A, SLC37A3, EBF1, ABI3BP, CXCL2, MTHFR, MB21D2, ARFIP1, TADA2B, ATP7B, FCER2, DCAF11, ZFAT, PLCXD2, SYT14, CXCR4, TMEM97, HCK, SPTBN2, KLRD1, AREG, DUT, PPP1R12B, SPMIP7, AHSP, CDCA2, CCDC154, TG, VLDLR, CUBN, FNDC4, CDC14A, RORA, S100A9, CLIC2, SLC9A9, LRCH2, ARHGAP6, ID1, EPCAM, TCTN1, TMEM129, GUCY1A2, SLC7A7, MCM4, MBOAT4, FAM110D, KCNH2, CNN3, TIGIT, TRIM47, ADRB2, SPNS3, IL13RA1, ZNF605, S100Z, IKBKE, IL7, CDK2, PPP1R9A, CD14, STRIP2, CEBPE, RAD18, IQCK, STK33, PJVK, EFEMP2, SMIM24, OTULINL, PRELID3A, H4C3, SEZ6L, TBC1D9, CNR2, MTBP, ZFP82, TTLL11, EFHD2, PDE1B, CDT1, INTU, PLEKHG6, LILRB4, ATP8B4, FREM1, ITGAL, RAB31, CYBB, MST1, MAFB, TGFB1I1, POGLUT3, CFD, GPT2, POLQ, ANGPT1, RPL22L1, SPATA21, SHROOM1, DORIP1, STAT1, KCTD21, EPB42, HJURP, TEX14, EME1, FEN1, THEMIS, G0S2, CYP4B1, CCDC146, ZNF354B, HSPA8, GRN, NXPE2, AVPR2, TUBB, SPATA32, SLC11A1, IL17RA, SPEF2, FOSL1, CDKN3, ZFYVE9, LRGUK, SCARB2, TMEM144, CDC6, GLCE, CHRNE, DRC9, SLC44A1, CLSPN, SMIM1, PTTG1, TMOD1, GZMK, LAT, ABCG1, CD79B, B4GALT2, NASP, MNS1, CDON, PLEKHA1, NOP10, ADAMTS1, RBM47, ZNF629, AXL, CCNE1, ANKRD12, DAAM1, RUNX2, MGST3, VIM, ZNF573, TFRC, ERMAP, PLIN4, CAMK4, CTH, CDCA5, FGF16, NDFIP2, RAB32, MAML2, TCAF1, MMRN1, CRYBG2, KLRC1, HOXA4, CATSPERD, METTL24, ARL6IP1, PCOLCE, SLC4A4, CCR2, SPATA17, MIMS2, CD93, IL20RB, CKAP4, UCHL1, ESCO2, KIAA0513, RGS2, CKAP2, NKPD1, ALPK2, PRDM16, ACBD7, SLC2A5, ADGRE5, NEIL3, C20orf96, ACER1, BSPRY, NELL2, BACH2, ZNF233, BLVRB, DIAPH3, EMP1, ODAD2, CLEC12B, TPBG, CSE1L, CEP290, GALNT6, CD3D, CEP85L, BLK, ANO7, DHTKD1, COTL1, MGAT3, SGK3, NPAS1, HLF, SPC25, RFESD, ACTG1, ITGA2B, TPM4, ZFP36, ALOX5, ANKRD29, CDH1, ZNF879, DNMT1, NUCKS1, PKP2, CLEC11A, MBOAT2, NRIP1, BCL2, SPON1, TFB1M, GRIA3, CEBPA, CENPW, JAZF1, IGSF6, RBPMS2, TXNDC16, CFP, TOP2A, XBP1, PRF1, FAM151B, SIGLEC15, P3H2, SCIN, CPVL, CLU, CIITA, STOM, IER5, ANXA1, CNRIP1, PATL2, KIF23, ATG14, ANK1, CCDC181, SULF2, PRRT2, LYST, NUCB2, C7orf57, MEIS1, PRPF4, SYTL4, SNTA1, PRC1, BEX1, MMP11, GDF9, CD3G, PLPPR3, ASB4, PYGB, F13A1, TPGS2, CALM2, CPN1, C19orf44, PRKCD, PRKG2, CD96, SGO2, EGR3, TSPO2, IRF8, KCNK6, TGFBI, SNAI3, DUSP18, S100A6, BRCA1, JADE1, ST6GAL2, NOLC1, EREG, RHEX, RGCC, FYB1, IGLL1, MAPK8, NR3C2, CD24, C1GALT1C1, CLEC9A, RAB20, B3GNT9, PAK3, ZYX, FHIT, TGFBR2, PLEK, NME4, RYR3, ITGB1, CDK6, JSRP1, CASP3, NOL4L, SLC15A3, FEZ1, CSTA, PPIL6, COX15, APOC1, PER2, PLK4, CALR, ZBTB46, CST7, ZNF383, NLN, MCM2, AZU1, CAPRIN2, CATSPERG, LMLN, ZNF200, FGD2, IRF1, ANKFN1, LIN9, SLC14A1, RPS6KA2, STEAP3, ZBP1, IFIT2, RUBCNL, GIPC3, SLC25A23, MCM7, ASF1B, SUCNR1, PAG1, FAM89B, OTUD7B, TMEM204, KCTD3, SLC22A4, PYGM, PODXL2, DUSP4, DHX35, SLC18A2, CAT, SMC4, TFEB, NAA50, MANEAL, KBTBD12, FAM111B, ALDH7A1, NLRC4, EFR3B, NIPSNAP2, SLC39A4, MPC2, HS3ST1, NCAPH, PKIA, RNF213, ST8SIA6, TESC, TMEM71, KHDRBS2, S100A12, ERRFI1, CEP97, EIF5B, PLAU, PAFAH2, ARHGAP28, PLK1, HEBP2, TXNIP, HSPA5, LRP5, GSG1, SLIT1, NECAB1, VAT1, ABAT, CHST2, AFF3, CAVIN2, BMERB1, HELLS, ID3, ST3GAL6, ORC4, AP4E1, SLC26A2, AGRP, CAST, SNED1, ALDH3B1, HTR2B, OPN3, TLR3, SHTN1, FOS, CD34, S1PR5, TMEM79, PLN, MITF, SPAG6, GLYCTK, CSF2RB, PRSS50, CD84, ATF3, DTL, CORO1A, TENT5C, TPM1, CCNB2, S100A8, MTHFD1, TRIM9, SAMHD1, CCDC112, SBF2, CHADL, SAXO2, TTK, GFI1B, ZSCAN18, LIME1, MET, TPX2, SGO1, TSPEAR, NEURL1, MYH10, PIK3IP1, PLXDC2, LTB, LGALS3, MS4A3, LDB2, CDCA8, CACNB2, NCAPG, LRRN3, IRF6, NPTX2, COL5A1, ADA, LEF1, NKG7, MARCKSL1, ANKRD61, JCHAIN, CCNA2, ATF7IP2, CD4, GUCY1B1, MAP1LC3B2, ITGB8, SLAMF7, NAPEPLD, ZNF829, CDK1, FAM89A, TASL, P2RY1, LIG4, CAVIN1, UACA, MOSPD2, KIF5C, SEMA4C, IFIT1, PDGFD, TLR7, GZMM, MS4A4A, MGST1, THEM6, CRISPLD2, KCTD12, ZSCAN16, C17orf100, LRRCC1, FBXO2, TM9SF1, KISS1R, CLEC14A, PSPN, ALDH1A1, SUCLG2, JPT1, BSDC1, TNFRSF25, SEMA3C, MARVELD2, SERPINB8, PLA2G4C, RALGPS2, PLD4, DAB2, SLAMF6, TNFRSF1B, AKAP12, IL6ST, RAP1GAP2, PAPSS2, CSF1R, TPSAB1, RFX8, ZNF205, MFSD2B, CENPF, COX7A1, KIF14, EFCAB12, CXCR6, CDC42BPA, BBS10, MPP4, CDKN1C, CD19, LILRB2, GALNT2, CD247, CKS2, DEPDC7, TRIM6, BIRC3, CXADR, CENPH, ZG16, CD226, GLI1, GINS2, SDF2L1, TBC1D32, MYO6, G2E3, EMB, SCML4, MGLL, S100A10, G3BP1, TYMS, COL19A1, FCER1A, SMIM13, DEGS2, RNF43, STMN1, SAPCD2, ARL4C, AQP1, BRI3BP, OCLN, C1RL, MYC, CDCA3, PIMREG, RASSF4, CACNA1E, ATP2A1, HMMR, FMNL2, LHFPL2, SPMIP8, MS4A6A, ACSS1, ADRA2A, ITM2A, ZKSCAN7, ANLN, TENT5A, CD300E, SLAMF8, RNF208, KCNS1, RAP1B, SERPINE1, PLAC8, PRR7, SBSPON, EHD3, SMC1B, ANGPT4, CCDC34, CD200, PLCXD1, GIMAP4, MPO, PRDX2, SIGMAR1, RAB33A, SELENBP1, AKR1C3, MOAP1, VPREB1, LAT2, BAIAP2L1, OR3A2, PRKCH, LRG1, CDC42EP5, TMEM14C, SAT1, SPIB, FECH, FBXO27, TNFSF13B, PMEL, SLC2A6, ZNF385C, GBP1, UBE2T, DOP1B, SLC24A3, GNLY, EGR1, IL2RB, IFI44, PIF1, PODXL, CELSR3, APOE, CLNK, GPR183, LY6K, KIF15, RHAG, SLC4A1, SLC10A1, SLC38A5, PLIN2, CHRDL1, P2RY10, L3HYPDH, OLFM1, RAB30, SLC38A6, KIF11, PYHIN1, FBXO43, LTBP4, OSM, TUBD1, FPR1, FCRLA, RETN, BRDT, AOAH, NFKBIA, TRIB2, DPEP3, RSAD2, NEO1, FKBP11, C17orf58, TOX, KLF2, ARMCX1, SPINK2, ADAMTS13, JAKMIP2, ARG1, FRMD4B, CTPS1, DES, FZD6, FAM178B, HMGB2, CLHC1, VASH1, SMTN, FREY1, POU2F1, SRGN, YIPF6, ABCA13, SSX2IP, SPINT1, FAM171B, KIF4A, PCBP4, DYNC2I2, CLCN5, GATA2, IFIT1B, CCL4L2, TTLL12, IL12RB2, KLF4, KANTR, CAPN5, CCDC78, DNM3, MX1, SLC35G1, KLHL13, TNFRSF13B, UBE2C, ZNF385A, STIM2, CES2, ST6GAL1, APOBEC3C, TUBA1C, FRAT1, MS4A1, UPP1, HOXB6, MINPP1, SATB1, TNNI2, RIBC1, EHHADH, ID2, VPREB3, NWD1, POU2AF3, HSPH1, SMARCD3, TMEM278, IER2, FHL1, TMSB4X, PBK, PNMA6A, NCOR2, SERPINA1, PCLAF, SLC25A15, GZMA, PLS3, BAIAP2L2, BAP1, HOPX, SELL, UBE2S, ADGRG3, SYDE1, CKAP2L, CCR9, ZFP36L1, P2RY14, FAM135A, ICAM4, VCAN, RASGRP3, SOS2, CENPA, SSTR2, APOA1, CRYBG1, NINJ2, GTSE1, FLT3, ERLEC1, NUDT12, SERPINH1, CLMN, MYO1F
